Paper: PMC8349067
Gene lists read by software from the paper's tables and supplementary files (Rummagene). Names were converted to human gene symbols, whatever the organism studied; row order is not kept.

Column: 12967_2021_2998_MOESM9_ESM.xlsx-Activated_Pathways-Symbol
Caption: control (Fig. 5B). A full list of genes can be found in Additional file **9**  Additional file 9: Table S7. Differentially expressed genes with involvement in the most activated and most deactivated pathways. A list of differentially expressed genes and the corresponding log2FC at each dose are included in each tab. The 78 genes in the activated pathways are listed in the first tab, and the 79 genes in the deactivated pathways are listed in the second tab
Genes (75): ABCB11, ABCC2, ABCC3, ABCG5, ACOX2, ACSL3, ALDH1L1, ALDH8A1, APAF1, APOC2, APOC4, BAX, BBC3, BCL2L1, BIRC5, BRCA1, CBLB, CCNB1, CCNB2, CD80, CDK1, CDKN1A, CHST10, CKS1B, CKS2, CPT1C, CYP2B6, CYP2C8, CYP3A5, CYP3A7, CYP4A11, CYP7A1, E2F1, FABP1, FABP2, FABP7, FAS, FMO1, FMO2, FMO3, HLA-A, HLA-DMA, HLA-DMB, HLA-DOA, HLA-DOB, HLA-DQA1, HLA-DQB1, HLA-DRB5, HMGCS2, HS6ST2, IL1RAP, IL1RN, IL2RB, LCK, MDM2, NR1H4, PIDD1, PLK1, SLC10A1, SLC27A3, SLC27A5, SLCO1B3, SULT1B1, SULT1C2, THBS1, TNF, TNFRSF10A, TNFRSF11B, TOP2A, TOPBP1, TP53BP2, TP53INP1, WEE1, YWHAQ, ZAP70

Column: 12967_2021_2998_MOESM9_ESM.xlsx-Deactivated_Pathways-Symbol
Genes (72): ABCC2, ABCC3, ABCG5, ALB, ALDH1L1, ALDH8A1, AMBP, APOA1, APOA2, APOA5, APOC2, APOC4, APOD, APOF, APOH, APOM, CD3D, CHST10, CYP1A2, CYP1B1, CYP2B6, CYP2C8, CYP2E1, CYP2F1, CYP3A5, CYP3A7, CYP7A1, FCER1G, FGA, FMO1, FMO2, FMO3, GC, HLA-A, HLA-DMA, HLA-DMB, HLA-DOA, HLA-DOB, HLA-DQA1, HLA-DQB1, HLA-DRB5, HPX, HS6ST2, IL1RAP, IL1RN, ITIH4, KNG1, LCAT, LCK, NOS2, NR1H4, PON1, PPP2R2C, PRKCB, RBP4, SERPINA1, SERPINF1, SERPINF2, SULT1B1, SULT1C2, TF, TNF, TNFRSF11B, TTR, UGT1A6, UGT2A3, UGT2B10, UGT2B17, UGT2B28, UGT2B7, UGT3A1, ZAP70
